Paper: PMC3382223
Gene lists read by software from the paper's tables and supplementary files (Rummagene). Names were converted to human gene symbols, whatever the organism studied; row order is not kept.

Column: JSC2012-410925.pdf-5-Gene
Genes (5): CXCL2 IL12A CXCL3 CCL2 CXCL1

Column: JSC2012-410925.pdf-5-Gene_1
Genes (5): IFNA4 CXCL10 FGF10 CCL18 BLNK

Column: JSC2012-410925.nxml--Treatment
Caption: showed increased expression and six genes showed decreased expression in UVR-exposed versus unexposed melanocytes (**Table 1**)  Altered expression of proinflammatory and immunomodulatory mediators by normal human melanocytes2.50, 6.63CCL18CXCL10FGF10IFNA4IFNWP2IL1R2IL20IL22IL4IL5RAMGLL2.93, 2.52−2.46, −2.256.72, 2.86
Genes (11): CXCL3 PTAFR NR3C1 CXCL8 IL12A NFX1 CXCL2 NFASC CXCL1 IL1RAP IL20

Column: JSC2012-410925.nxml--UVR-exposed_unexposed
Genes (10): IL22 IFNA4 FGF10 IL20 CXCL10 CCL18 IL1R2 IL5RA MGLL IL4
